Gene lists read by software from the paper's tables and supplementary files (Rummagene). Names were converted to human gene symbols, whatever the organism studied; row order is not kept.

Genes (6): IQCJ, JADE1, MYB, NELL1, NXPH1, SLIT2
Column: 12263_2020_Article_669.nxml--GWAS_locus
Caption: Genotyped SNPs are listed in Table **2**  Rare allele frequency comparison of genotyped SNPs between the ComparED and the FAS studiesComparED StudyIQCJNXPH1PHF17MYBNELL1SLIT2

Paper: PMC7294612
